Paper: PMC12215204
Gene lists read by software from the paper's tables and supplementary files (Rummagene). Names were converted to human gene symbols, whatever the organism studied; row order is not kept.

Column: kdd-2025-0011-0001-546343.nxml-Table_2-Gene_name
Genes (10): C4BPA CLC CPA3 CXCL8 LUM MS4A3 MT1G PI3 SLPI UGT2B11
